Gene lists read by software from the paper's tables and supplementary files (Rummagene). Names were converted to human gene symbols, whatever the organism studied; row order is not kept.

Genes (8): HAVCR1, SPP1, IL18, AMBP, B2M, LCN2, CCL2, CLU
Column: ijerph-17-09522.nxml--Bio-
Caption: clinical significance and their utilization in CKDu contexts across the world are given in **Table 1**  Examples of novel kidney injury biomarkers used in CKDu around the globe with their characteristics and clinical significance. (Abbreviations: KIM-1—kidney injury molecule -1; NGAL—neutrophil gelatinase-associated lipocalin; A1M—α1-microglobulin; B2M—macroglobulin; NAG—N-acetyl-beta-D-glucosaminidase; CLU—clusterin; OPN—osteopontin; CysC—cystatin-C; IL-18—Interleukin 18; MCP-1—monocyte chemoattractant protein)CLUCysCKIM-1NAGNGALOPNA1MB2MIL-18MCP-1

Paper: PMC7766480
